Paper: PMC9237031
Source: Rummagene, which extracts columns of genes from supplementary tables. Genes are given as human symbols even where the study used another organism, and not in the table's order.

Column: 41467_2022_31436_MOESM12_ESM.xlsx-all_time_points-Unnamed_3
Caption: unlikely to occur in the subgraph by chance alone (p < 0.05, Supplementary Data **9**)  Supplementary Data 9
Genes (48): A2M ARVCF C22orf39 CAB39L CDC45 CLTCL1 CRKL DGCR2 DGCR6L DMRTA1 DPYD ESS2 GNB1L GOPC H1-1 HIRA HSP90AB1 KLHL22 LZTR1 LZTS2 MED15 MED4 MOV10 MRPL40 NEB NTRK1 PI4KA PPP1R3C PPP2CB PRODH RANBP1 RTN4 RTN4R SEPTIN5 SIX1 SLC25A1 SNAP29 SSTR5 TAF1 TANGO2 THAP7 TRMT2A TXNRD2 UBA52 UFD1 WWP2 ZDHHC8 ZNF74

Column: 41467_2022_31436_MOESM12_ESM.xlsx-all_time_points-Unnamed_6
Caption: unlikely to occur in the subgraph by chance alone (p < 0.05, Supplementary Data **9**)  Supplementary Data 9
Genes (34): ABCA1 C22orf39 CAB39L CLTCL1 COPS5 CRKL DGCR2 DGCR6L ESS2 EWSR1 GNB1L HIRA JUN KIF2A KLHL22 LZTS2 MAP1LC3B MDFI MED15 MRPL40 MYH3 NGFR POLR2A PSMD12 RANBP1 RTN4R SLC25A1 SNAP29 THAP7 TRMT2A UFD1 WWP2 ZDHHC8 ZNF74

Column: 41467_2022_31436_MOESM17_ESM.xlsx-motif1_output-Unnamed_9
Caption: significantly enriched was for binding of the JUN/FOS transcription factors (1.6-fold enrichment, p = 10−**14**)  Supplementary Data 14
Genes (230): ABCB6 ADAM11 ADAM20 AGBL3 AHI1 AIDA AMDHD1 AMZ1 ANKRA2 ANKRD46 AOPEP AP1G1 AP2B1 ARFGEF2 ARFGEF3 ARHGAP12 ARL10 ARMCX1 ARMCX2 ARMCX3 ASXL1 ASXL3 ATF2 ATP2C1 ATP5F1E ATP6V0B ATP6V0D1 ATP6V1G1 ATP6V1H ATP7A ATP9B ATXN1L AUP1 BACH2 BIRC6 BLOC1S1 BRAF BRK1 BUD31 C15orf61 C1D C2orf69 C5orf24 CACUL1 CALM2 CCAR1 CCP110 CD55 CDC42 CDKL4 CLASP2 CLCN3 CMAS COA7 COX5A CUL2 CUL4B DMRT2 DNAJC27 DRC4 DYNC1I2 DYNLL1 EMC3 EOLA1 EPHX1 ETV6 FAM171B FAM174A FAR1 FAR2 FBXO42 FEM1C FIBP FITM1 FMO5 FNDC4 GATAD2B GLYR1 GMDS GNAO1 GNB1 GNB2 GNB5 GRIK2 GRPEL1 GTF2A1 GZMB HOXD9 HTR3B IDS IL10RA IRF9 KCTD10 KIF5A KIFAP3 KLK10 LANCL3 LAPTM4A LARP4B LCOR LEO1 LNPK MAB21L1 MAPK1 MAPRE2 MECP2 MED31 MEMO1 MRTFA NAV2 NDFIP1 NDUFS1 NEK1 NEK7 NEMF NF1 NLN NRDC OAT OTUD6B OVCH1 PAK1 PCMT1 PCMTD1 PDE12 PDP1 PEAK1 PGRMC1 PIAS2 PIGG PITPNB PLBD2 PLEK2 POGZ PPM1A PPP1R2 PPP2R5E PPP3CB PRADC1 PRICKLE2 PRKG1 PSMC6 PTGES3L PURG RAB21 RAB5A RALGAPB RAPGEF6 RASA2 RC3H2 RIMOC1 RNF139 RNF146 RNF2 RSPRY1 SCIMP SCOC SCRN1 SFMBT2 SKP1 SLC12A6 SLC17A6 SLC9A1 SMIM10 SPEN SPINK7 SPPL3 SRCAP SSU72 STARD3NL STBD1 STEAP3 STRAP STX12 SYN1 SYNCRIP TAF1 TAS2R7 TBC1D25 TBCEL TCP11L1 TIAL1 TIPRL TLCD3B TMEM130 TMEM138 TMEM145 TMEM167A TMEM268 TMUB2 TNRC6B TP53INP2 TPBGL TRIM36 TRIM52 UBALD1 UBE2B UBE2N UBE2O UBE2Q1 UBE2W UBE4A UBE4B UBL4A USP15 USP31 UTS2 VPS13C VPS26A VPS37A VPS53 WDPCP WSB2 WWP2 XPR1 YWHAH YWHAZ ZC3HAV1L ZDHHC3 ZDHHC9 ZNF460 ZNF652 ZNF706 ZNF785 ZNG1A ZNG1C ZNG1E ZNG1F ZXDC ZZEF1

Column: 41467_2022_31436_MOESM17_ESM.xlsx-motif1_output-Unnamed_10
Caption: significantly enriched was for binding of the JUN/FOS transcription factors (1.6-fold enrichment, p = 10−**14**)  Supplementary Data 14
Genes (229): ABCB6 ADAM11 ADAM20 AGBL3 AHI1 AIDA AMDHD1 AMZ1 ANKRA2 ANKRD46 AOPEP AP1G1 AP2B1 ARFGEF2 ARFGEF3 ARHGAP12 ARL10 ARMCX1 ARMCX2 ARMCX3 ASXL1 ASXL3 ATF2 ATP2C1 ATP5F1E ATP6V0B ATP6V0D1 ATP6V1G1 ATP6V1H ATP7A ATP9B ATXN1L AUP1 BACH2 BIRC6 BLOC1S1 BRAF BRK1 BUD31 C15orf61 C1D C2orf69 C5orf24 CACUL1 CALM2 CCAR1 CCP110 CD55 CDC42 CDKL4 CLASP2 CLCN3 CMAS COA7 COX5A CUL2 CUL4B DMRT2 DNAJC27 DRC4 DYNC1I2 DYNLL1 EMC3 EOLA1 EPHX1 ETV6 FAM171B FAM174A FAR1 FAR2 FBXO42 FEM1C FIBP FITM1 FMO5 FNDC4 GATAD2B GLYR1 GMDS GNAO1 GNB1 GNB2 GNB5 GRIK2 GRPEL1 GTF2A1 GZMB HOXD9 HTR3B IDS IL10RA IRF9 KCTD10 KIF5A KIFAP3 KLK10 LANCL3 LAPTM4A LARP4B LCOR LEO1 LNPK MAB21L1 MAPK1 MAPRE2 MECP2 MED31 MEMO1 MRTFA NAV2 NDFIP1 NDUFS1 NEK1 NEK7 NEMF NF1 NLN NRDC OAT OTUD6B OVCH1 PAK1 PCMT1 PCMTD1 PDE12 PDP1 PEAK1 PGRMC1 PIAS2 PIGG PITPNB PLBD2 PLEK2 POGZ PPM1A PPP1R2 PPP2R5E PPP3CB PRADC1 PRICKLE2 PRKG1 PSMC6 PTGES3L PURG RAB21 RAB5A RALGAPB RAPGEF6 RASA2 RC3H2 RIMOC1 RNF139 RNF146 RNF2 RSPRY1 SCIMP SCOC SCRN1 SFMBT2 SKP1 SLC12A6 SLC17A6 SLC9A1 SMIM10 SPEN SPINK7 SPPL3 SRCAP SSU72 STARD3NL STBD1 STEAP3 STRAP STX12 SYN1 SYNCRIP TAF1 TAS2R7 TBC1D25 TBCEL TCP11L1 TIAL1 TIPRL TLCD3B TMEM130 TMEM138 TMEM145 TMEM167A TMEM268 TMUB2 TNRC6B TP53INP2 TPBGL TRIM36 TRIM52 UBALD1 UBE2B UBE2N UBE2O UBE2Q1 UBE2W UBE4A UBE4B UBL4A USP15 USP31 UTS2 VPS13C VPS26A VPS37A VPS53 WDPCP WSB2 WWP2 XPR1 YWHAH YWHAZ ZC3HAV1L ZDHHC3 ZDHHC9 ZNF460 ZNF652 ZNF706 ZNF785 ZNG1A ZNG1E ZNG1F ZXDC ZZEF1

Column: 41467_2022_31436_MOESM8_ESM.xlsx-Table_S5_NeurodevDisorderGenes-Supplementary_Data_5_List_of_Disease_genes_used_in_Summplementary_Fig_4c
Caption: Developmental Delay (DDD) project, and a recent, large exome-sequencing study in autism (n = 29**5**)  Supplementary Data 5
Genes (99): ADAR AFF2 ANKH ANKRD11 AP1S2 ARID1A ARID1B ARX ATP7A ATRX AUTS2 BCAP31 BCL11A CHAMP1 CHD7 CTCF DEAF1 DEPDC5 DNMT3A EHMT1 EP300 FLNA FMR1 FRMD7 GATAD2B GDI1 GLI2 GLI3 GNAO1 GRIN2A GRIN2B HDAC8 HPRT1 IDS KAT6A KAT6B KCNA2 KCNQ2 KIF11 KMT2D L1CAM MECP2 NDP NF1 NFIX NIPBL NKX2-1 NR2F1 NSD1 OCRL OFD1 OPHN1 OTC PAFAH1B1 PAX6 PDHA1 PGK1 PIGA PLP1 POGZ PRRT2 PTCHD1 PTEN PURA RAB39B RAD21 RAI1 ROR2 RPS6KA3 SATB2 SCN1A SCN1B SCN2A SCN8A SETD5 SHH SLC16A2 SLC2A1 SLC6A1 SLC6A8 SLC9A6 SMARCA4 SMARCB1 SNRPB SOX2 STXBP1 SYNGAP1 TBX1 TCF4 THRA TUBA1A TWIST1 UBE2A UPF3B ZC4H2 ZDHHC9 ZEB2 ZIC2 ZNF711

Column: 41467_2022_31436_MOESM8_ESM.xlsx-Table_S5_NeurodevDisorderGenes-Unnamed_1
Caption: Developmental Delay (DDD) project, and a recent, large exome-sequencing study in autism (n = 29**5**)  Supplementary Data 5
Genes (98): ADNP AHDC1 ALG13 ARSL ASXL1 ASXL3 BRAF BRPF1 BRWD3 CASK CDK13 CDKL5 CERT1 CHD2 CHD4 CHD8 CNKSR2 CNOT3 CREBBP CSNK2A1 CTNNB1 CUL4B DCX DDX3X DKC1 DLG3 DMD DNM1 DYNC1H1 DYRK1A EBF3 EEF1A2 EFTUD2 FOXG1 FOXP1 FOXP3 FTSJ1 GABRB3 GNAI1 GNAS GRIA3 HCFC1 HDAC4 HIVEP2 HNRNPU HSD17B10 IL1RAPL1 IQSEC2 ITPR1 KANSL1 KCNH1 KCNQ3 KDM5C KIF1A KMT2A KMT5B MED13L MEF2C MID1 MSL3 MYCN MYT1L NAA10 NDUFA1 OTX2 PACS1 PAK3 PAX8 PHF6 PHF8 PPM1D PPP2R5D PQBP1 PTCH1 PUF60 RERE SETBP1 SIX3 SMAD4 SMARCA2 SMC1A SON SOX3 STAG1 SYP TAF1 TBL1XR1 TCF20 TGIF1 TINF2 TRIO TSC1 TSC2 TSPAN7 USP9X WAC WDR45 ZBTB18

Column: 41467_2022_31436_MOESM8_ESM.xlsx-Table_S5_NeurodevDisorderGenes-Unnamed_2
Caption: Developmental Delay (DDD) project, and a recent, large exome-sequencing study in autism (n = 29**5**)  Supplementary Data 5
Genes (97): ANK2 AP2S1 ASH1L ATG16L1 BTBD8 CACNA1E CACNA2D3 CARD9 CELF4 CHD3 CLTC CORO1A DIP2A DLG4 DPYSL2 DSCAM ELAVL3 F5 FBXO11 FCGR2A FOXP2 FUT2 GABRB2 GCKR GFAP GIGYF1 GRIA2 HDLBP HECTD4 HECW2 IFIH1 IRF2BPL KCNMA1 KDM5B KDM6B KIAA0232 KMT2C KMT2E LACC1 LDB1 LRRC4C MAP1A MBD5 MED12 MKX MST1 NACC1 NCOA1 NEXMIF NOD2 NR3C2 NRXN1 NUP155 PAX5 PHF12 PHF2 PHF21A PHIP PPP1CB PPP1R9B PPP2R1A PPP5C PRR12 PTK7 PTPN11 PTPN22 QRICH1 RAC1 RFX3 RORB SATB1 SET SH2B3 SHANK2 SHANK3 SIN3A SKI SLC35A2 SLC39A8 SMAD3 SMARCC2 SOX5 SPAST SRCAP TAOK1 TBR1 TCF7L2 TEK TLK2 TM9SF4 TNPO2 TRAF7 TRIM23 TRIP12 UBR1 VEZF1 ZMYND8

Column: 41467_2022_31436_MOESM8_ESM.xlsx-Table_S5_NeurodevDisorderGenes-Unnamed_4
Caption: Developmental Delay (DDD) project, and a recent, large exome-sequencing study in autism (n = 29**5**)  Supplementary Data 5
Genes (22): ADH1C ATXN2 CHCHD2 DNAJC13 DNAJC6 EIF4G1 FBXO7 GIGYF2 GLUD2 HTRA2 LRRK2 MAPT PARK7 PINK1 PLA2G6 PRKN SNCA SYNJ1 TBP UCHL1 VPS13C VPS35

Column: 41467_2022_31436_MOESM8_ESM.xlsx-Table_S5_NeurodevDisorderGenes-Unnamed_7
Caption: Developmental Delay (DDD) project, and a recent, large exome-sequencing study in autism (n = 29**5**)  Supplementary Data 5
Genes (73): AHR ANKRD55 ATG16L1 AUH BACH2 BTBD8 C7orf33 CARD9 CCL20 CD28 CD6 CDKAL1 CTIF EFNA1 EMSY ERGIC1 F5 FCGR2A FOS FUT2 GCKR GPR65 GRP HNF4A IFIH1 IFNG IKZF1 IL12B IL23R IL2RA IRF8 IRGM JAK2 JAZF1 KSR1 LACC1 MAP3K8 MST1 NDFIP1 NKX2-3 NOD2 NR5A2 NXPE1 OSMR PLA2G4A PRDM1 PRKCB PTGER4 PTPN22 PTPRC RASGRP1 RIPK2 RNF186 RSPO3 SH2B3 SKAP2 SLAIN2 SLC22A23 SLC39A11 SLC39A8 SMAD3 SPRED2 STAT4 TAB2 THADA TMEM135 TMEM174 TNFAIP3 TNFSF15 TYK2 ZBTB38 ZBTB40 ZNF831

Column: 41467_2022_31436_MOESM22_ESM.xlsx-Day28_H01_ubiquitinGEnes_Nov202-Unnamed_7
Caption: (p value < 0.05) after gene editing (p = 0.03 binomial test) (Supplementary Data **19**)  Supplementary Data 19
Genes (74): AMFR ANAPC10 ANAPC4 ANKIB1 ARIH1 ARK2N CBFB CBL CDC16 CDC27 CUL3 FBXL20 FBXL3 FBXO11 FBXO2 FBXO30 FBXO31 FBXO32 FBXW11 FBXW2 FBXW7 HECTD1 HUWE1 KLHL3 MGRN1 NEDD4 NPEPPS PELI1 PLAA PSMA2 PSMA3 PSMA5 PSMA7 PSMB2 PSMB5 PSMB8 PSMC1 PSMC4 PSMC5 PSMC6 PSMD1 PSMD12 PSMD6 PSME4 RC3H2 RNF111 RNF139 RNF14 RNF146 RNF167 RNF41 SKP1 TAF1 TNKS TOPORS TRIP12 UBE2A UBE2B UBE2D2 UBE2D3 UBE2E2 UBE2G1 UBE2K UBE2N UBE2O UBE2Q2 UBE2W UBE3A UBE3C UBE4A UBE4B UBR2 UBR5 WWP2

Column: 41467_2022_31436_MOESM22_ESM.xlsx-Day28_H01_ubiquitinGEnes_Nov202-Unnamed_8
Caption: (p value < 0.05) after gene editing (p = 0.03 binomial test) (Supplementary Data **19**)  Supplementary Data 19
Genes (76): AMFR ANAPC10 ANAPC4 ANKIB1 ARIH1 ARK2N CBFB CBL CDC16 CDC27 CUL3 FBXL20 FBXL3 FBXO11 FBXO2 FBXO30 FBXO31 FBXO32 FBXW11 FBXW2 FBXW7 HECTD1 HUWE1 KLHL3 MARCHF5 MARCHF6 MGRN1 NEDD4 NPEPPS PELI1 PLAA PSMA2 PSMA3 PSMA5 PSMA7 PSMB2 PSMB5 PSMB8 PSMC1 PSMC4 PSMC5 PSMC6 PSMD1 PSMD12 PSMD6 PSME4 RC3H2 RNF111 RNF139 RNF14 RNF146 RNF167 RNF41 SKP1 TAF1 TNKS TOPORS TRIP12 UBE2A UBE2B UBE2D2 UBE2D3 UBE2E2 UBE2G1 UBE2K UBE2N UBE2O UBE2Q2 UBE2W UBE3A UBE3C UBE4A UBE4B UBR2 UBR5 WWP2
